Paper: PMC8040122
Source: Rummagene, which extracts columns of genes from supplementary tables. Genes are given as human symbols even where the study used another organism, and not in the table's order.

Column: main.nxml--Gene_symbol
Caption: Subsequently, 14 genes with scores greater than 0.8 were adopted for the subsequent analysis (**Table 1**)  Scoring for interaction genes in the GeneMANIA databaseUBR1CD276HELLSFRS2MTHFRVTCN1IFIT2FADS1LCORSOAT1CKAP2L2HGDHUSP22KDM5A
Genes (14): CD276, CKAP2, FADS1, FRS2, HELLS, IFIT2, KDM5A, L2HGDH, LCOR, MTHFR, SOAT1, UBR1, USP22, VTCN1
